Source: Rummagene, which extracts columns of genes from supplementary tables. Genes are given as human symbols even where the study used another organism, and not in the table's order.

Genes (2133): EML6, MSRB3, INPP5J, OR2T29, SCNN1B, DNAH3, GPR15, RAC3, SLC2A10, GDF11, NRXN3, TGFB1I1, AGR2, PCDH9, JAKMIP2, SMIM24, PPP1R16B, PVALB, FKBP1B, ADTRP, SYNE2, GPR171, CD101, KCNJ3, CD3E, F11, CCNB2, BCL11B, SMIM17, ZNF540, NFIX, GPSM1, F3, SPEG, FNDC4, CCR7, STEAP1B, ZNF703, ACHE, FAM180B, ILDR2, ZNF532, CMKLR2, SERPINB9, ANKRD31, PLEKHA1, SGSM1, COL14A1, STAT4, OASL, CADM1, HS3ST1, CPA6, UPK1B, PLTP, PRKN, CYP4F2, ACRBP, SLC2A4, GCAT, TPSAB1, SYN3, RAP1GAP, ANTXR1, PLXNA4, IL7, HPDL, FGL1, ACP4, GABRE, GLI2, SOX18, CNNM1, CALHM5, HGD, RARRES2, STAG3, DYRK2, IFT80, GPT, HESX1, SLC8A1, TCERG1L, REXO5, DKK3, OXTR, PLSCR4, GPT2, DAPL1, MXRA5, FUT1, TMEM140, CRTAM, RAB25, SCGB1C2, PIEZO2, CARD10, ARPP21, IRX3, TTC28, KLRB1, TMEM158, TBX21, IPCEF1, DCANP1, OR10H1, PIK3IP1, SLC45A1, RAD51, PRSS1, CXCR5, CACNA2D1, TNNC1, CDH6, NCR3, LSP1, TAS2R7, JAG1, TMEM217, ZNF695, BCAS4, GZMB, OR2C3, AFAP1, THBS1, CERCAM, CASP5, TLR8, SV2A, DDIT4L, DUSP2, KLRK1, DNM1, PCDHB15, GRB14, STIMATE-MUSTN1, SBK1, KCNN2, SSC5D, THAP10, SMAD7, HOXB7, CRB3, TSPAN11, MMP2, RORA, SPC25, RNASE3, ZG16B, IL26, PLOD2, CHST8, ADCY6, VAT1L, SPOCD1, LIMS2, PALM, DTX1, SCHIP1, KCNH8, LGALS9C, LCNL1, SLC12A5, WNT7B, SDSL, CNTN1, MAP2, TEAD4, ZNF385C, PLEKHG5, AGXT, GOLGA8S, GLRA3, RUFY4, LZTS3, MORN3, PADI2, ANOS1, CCDC73, ANO7, CPVL, GSAP, SLC24A3, IL17B, AGBL4, OR2T10, CLGN, CLEC2D, IGSF10, SMOC2, NAALAD2, NEGR1, CD79A, HIP1R, TMEM26, PCSK6, OR13C4, DBNDD1, KLHL14, NKD2, DRC2, CYYR1, KLRC1, FRMD7, F2RL3, FOXC1, PTK2, CDC45, LMX1B, ZFP36L1, MCF2L2, COL6A2, LSMEM2, TICRR, DLL1, PDGFB, ASS1, CCDC169, CIMAP2, SLC9A9, CAV1, BAALC, BTN3A1, LGR6, IL7R, ACTRT3, CD8B, ASGR1, SLC17A1, LILRB1, NPTX2, CEP15, GVQW3, ZKSCAN3, HMGB3, SPATA16, PLCL1, CHI3L2, LEFTY1, PCDHGA5, NKAIN2, RUNX3, PKLR, DSG2, TNFRSF8, ACP7, FER1L6, SPX, MPO, ZFPM2, SELENOM, UGT2B15, CARNS1, SLC44A2, PI3, HOXB5, BEST2, FUT6, ZNF711, KIR3DL2, SCG2, CD22, STYXL2, FAM47E, CBX2, IL23R, HFE, CD1B, ABCD2, OBSL1, FBXO40, PLCXD2, CHST7, FCRL1, CD70, MMP19, CXCL13, CDKL2, PYHIN1, PLCH2, PYCR1, LAT, GUCY1B1, ERG, EML5, QPRT, ASAH2, PTPRM, HS3ST4, MYH10, RNASE10, CRYBG2, IHO1, GFPT2, PLAG1, CXCR6, SIX4, C6orf58, KLHL13, ANO9, LPAR4, ID3, SYTL2, DUSP8, HSD3B7, DAND5, BEND7, GYPA, CTXN1, ADAM19, CYP4F22, CFAP126, ZNF177, GZMM, CYB5R2, MCM4, PLPPR3, ABCC3, CDC20, LAIR2, USP2, B3GAT1, COLGALT2, PALD1, TCAF2, PCED1B, KLHL32, RBP7, AGAP1, TMEM132E, ITPR3, OR5B21, SH2D2A, PHLDA3, AJUBA, VSIG2, BAHCC1, DNAH14, CTNND2, AKT3, GP1BB, SV2C, LCN2, MCF2L, PBX1, OR3A2, PRSS57, DCLK1, FYN, PLEKHH3, SLC7A7, TSPAN33, RNASE2, TUBB4A, CFAP119, CD247, ANKK1, SNN, ZNF667, WNT16, FCMR, MYRIP, SKIDA1, SCML1, ZSWIM5, PBX3, MPZL2, C14orf132, HPGDS, SLC22A16, F2R, FSTL4, CCL20, FAT4, PGGHG, POC1A, INHBC, RASSF6, KHDRBS2, NRG4, GDF15, TUBB1, AMELX, EVC2, PGM5, AKAP19, TTC27, PTGDR, PTCRA, SATL1, TRAT1, SNX25, EDA2R, SECTM1, S1PR5, ATP1A4, NR3C2, FGF17, SHISA8, LARGE2, PTH2R, ETS1, VIPR2, PPARGC1A, TNC, NME4, PGA3, EOMES, ADAMTS7, ITGB8, FSTL1, SLC16A11, CPAMD8, GAS2L1, HOXA6, SRC, DOK6, RHEX, ACCSL, HOXA5, GPR12, LARP6, GIMAP7, LNX1, FBLIM1, KLF14, EVPL, FFAR1, SLC12A1, KIF19, TNFRSF19, SOHLH2, ZNF878, GNAL, PARVA, TTN, TSBP1, ADGRA3, NANOS3, HYAL3, PRY2, GHSR, OPTN, GOLGA8N, ZNF804A, GRXCR2, C2orf72, SPATA17, MYCN, IRF4, C1QTNF4, IGSF22, PLAGL1, LAG3, ARSJ, CPNE7, IQGAP3, PXDN, NMUR1, SPOCK2, SACK1A, TRDN, CDC42EP1, NCAM2, GNG8, SLFN12L, APOC2, SPNS2, KIR2DL3, GAL, HTR3A, ZBTB46, PPP1R13B, TREML1, TRNP1, CLEC1A, CRISP3, NMU, OR2AK2, MAN1C1, SVOPL, LIMS1, LIPC, C19orf33, CXCL16, TRIM6, CEMIP, SAMD11, AGRN, MGST1, EFCC1, FBXO43, EMID1, LDLRAD2, SRGAP3, CHEK1, NUAK1, ZNF648, CA1, CX3CR1, LTB, POLR1F, KLF12, SGCZ, ZNF843, KIAA0408, PDK4, ADGRL3, URAD, CLCNKA, ZC3H11D, TANC1, AKNAD1, MTUS1, MPIG6B, PAPSS2, NYNRIN, PRAME, SEPTIN10, TIAM1, HDC, NRXN2, CHST4, HTR1F, RNF157, SLC16A10, KLRD1, AOX1, TUBA8, KCNA2, IFTAP, CAVIN2, IL24, LY6G6F, KLHDC8A, NR0B1, PDGFA, PRG2, MYOZ3, RYR2, CD3D, DSC1, GIMAP4, NUAK2, RUMY4, TRAF1, TTC39B, SOX6, ADAMTSL1, PKHD1L1, TIE1, SGIP1, PFN2, GZMA, CD34, GATA3, TCF15, FABP3, EZHIP, SLC16A6, LRP2, ITIH5, LAMA2, ERFE, VLDLR, GBP1, GNG11, KLRF1, SYNE1, ART3, TAS2R30, CEP126, PACRG, SLC10A6, ABCB4, STK33, C9orf152, CDC25A, EBF3, SH2D1A, TDO2, PRELID3A, RHAG, COL4A3, TRIM64B, PLA2G7, PRF1, AMIGO2, RSPO2, SNCAIP, FLRT1, RGS18, CHST1, UPK2, NRIP3, FCRL5, ROR1, SEZ6L2, DNAH7, MAP3K7CL, UNC45B, DMRT1, CLDN12, IGF2BP3, CDK6, CMBL, CLEC17A, CTTNBP2, BNC2, RRAS, IL21R, PCP4L1, TNIP3, GZMK, HILPDA, NCALD, PLXDC1, MROH7, CD160, ARMCX2, UGT2B11, TMSB4X, MAPK15, SDR16C5, OR2AJ1, MTMR7, TSPAN9, SNPH, OCLN, SUSD4, PPM1J, CYGB, LILRB3, HOXB4, GPC4, PAQR9, BMAL1, CA11, SAMD12, CLDN19, GOLGA8J, BEX5, TRARG1, TAC3, NECTIN3, RGMB, ASAH2B, SEC14L5, CREB3L1, ZNF69, ANO2, TROAP, BICDL1, SNTG2, LTC4S, NUTM2F, MARVELD2, RASD1, ADRA2C, ZNF521, PTPRR, ZNF618, NIPAL4, RORB, EPCIP, WASF3, PCDHB13, PTH1R, NEU4, MEIS1, KLRG2, CRISPLD1, TMEM44, DTNA, GOLGA8H, LUM, MAP3K9, KRT81, SLC4A10, NCKAP1, HPSE, DNAI3, PBX4, CDX2, VEPH1, MGAT3, CDK15, GRIK2, CCR9, MRC2, UGT2B28, MFAP4, EXT1, TRIM71, RNF212B, MNS1, CIMIP2B, EBF1, CHCT1, CNPY1, B4GALT2, PTGR1, TENM1, EPPK1, PIGR, ZMYND15, BEND6, FLT3, CD6, BCAN, EGR1, ESRRB, HBD, IRS1, CDH8, MINDY4B, HOXA10, POU6F1, SAMD3, MEX3A, BMP6, TSPAN7, TPBGL, ITGA9, OLFM3, CCN5, PATL2, EHD3, RTKN, SERTM1, PHKA1, MMP1, CADM2, LRP5, DMRTC1B, TNFRSF13C, TMSB4Y, ACOT11, NPPA, RAET1G, PGF, BMP1, LMNB2, HOXA4, NRG1, MAOA, RGPD1, KCNJ5, GAD1, ATP1B1, TLCD3B, FCGR3A, TWIST1, C1QTNF2, TTC29, MYLK2, ADAMTS12, APBA2, FAM171A2, USP43, NLRP6, IRGM, CD300E, TNIK, SH2D1B, GPC1, AMN, CRYBB1, PLXNB1, GNG2, TOP1MT, AHNAK2, ANGPT1, SLC47A1, TMEM178A, ARHGEF17, PTPRK, AURKA, PCSK5, NAP1L2, HYAL4, ABI3, TRPC3, NLRP11, RNF207, CHRNA2, SLCO4A1, FSIP2, TRIB2, FREM3, HPGD, VSIG1, LAMP5, KIT, FBN1, PVRIG, CLEC1B, ADAM33, EPX, TGM3, SEPTIN9, MAJIN, DLC1, HOXA9, USP54, GPR137B, NT5E, SPARC, CLEC4E, WT1, SOWAHC, OIP5, RSPH1, ACSM3, CNN1, H3C12, PPP2R2B, HOXA2, GNAI1, KLRG1, LEFTY2, FCER2, FAM110C, TNK1, TNFAIP3, OR2T5, CD40, IRX5, NREP, PIWIL3, ARL5C, PZP, LEF1, DUOX1, ARHGAP8, ARL4C, LGALS9B, ZMAT4, RFX8, LYPD1, NELL2, AGMO, CLU, EGFL7, ACER2, HLA-G, ZNF208, MYO5C, MUC13, SCCPDH, PRKAR2B, CKM, RAET1E, TEDC2, ITGA2B, BTN1A1, IGFBP2, SLC6A9, CFAP161, CAMK2D, CILP2, ARSG, CYTL1, GRIK5, LHX2, JAM3, DIP2C, ADAMTS18, GJC1, KCTD12, KANK1, VIPR1, HOXB6, NEK2, TGFBR3, THSD7A, COL5A3, RSPH14, WNT6, GPM6A, MAMDC2, IGFBP3, SERPINI2, AQP10, C19orf81, GPR68, ANKLE1, HOXA3, NPW, NEURL1B, MELK, MYB, DNAH2, TLE2, ZNF730, ARTN, STOX1, CCNB1, KCNH4, EPSTI1, GP9, GTF2IRD1, ZNF365, CATSPERB, ENKUR, BACH2, CFAP52, CARD11, CDC6, EPDR1, TMEM255A, CENPU, FZD7, HOXB3, CXCL5, POTEM, CDC42EP2, ESCO2, LPL, CDHR3, PTGS1, UCK2, ADGRG7, NECTIN4, FGF10, MCM2, GDF5, CXCR1, INPP4B, NAALADL2, ABHD12B, LRRC63, KIF24, TONSL, ACY3, PLCG1, AQP9, RUNDC3B, CAT, NTN4, CCDC171, SELP, CD207, LRRC49, SLC22A17, DEFA6, PRODH, DTL, CIMAP1A, ACSM2B, CXXC4, TNFSF11, DCN, SLAMF8, XKRX, ICOS, TGM2, LRRC32, WNT7A, DCBLD2, RAB42, ANXA8, SMAD9, AKAP7, TBC1D9, CTTN, TMEM244, CYS1, PIWIL4, ISY1-RAB43, CDHR1, GNGT2, PRDM13, ALPK2, SAMD13, NLGN4Y, KIAA1549, PARM1, CHODL, NPHS2, ETNK2, LRFN2, FAM153A, LRRC34, APBB1, SHROOM1, TIMP4, HASPIN, CCL5, NT5C1A, IQCC, TCP11, TREML2, ZAP70, SLC1A7, CNRIP1, ERLIN1, IGF2BP2, CIBAR1, GPR3, SDR42E1, ALDH3A1, HNF4A, SMCO3, IFNLR1, SHANK1, ZFHX2, IL1A, TFPI2, CD19, SIDT1, KIF4B, TRHDE, RASGRP1, NFIB, PF4V1, FSTL5, PTK7, GPR65, CES3, KLRC2, FGF8, TNFRSF13B, KIF18B, SRPK3, LEMD1, GTSF1, MB21D2, BSPRY, ELOVL7, BMAL2, MEIS2, ULBP1, CPNE5, DOCK1, TSPAN1, TTC22, FGFR3, TLR10, KLF1, FAM241B, ZNF835, TM4SF1, CTSG, TESMIN, LPO, PDE5A, CARMIL1, LRATD1, SPTBN5, TPSG1, RORC, POU5F1B, DYDC2, SCIN, VSTM2B, RXFP2, OR56B1, KCNJ6, CXCL9, ZNF488, CDKN2A, ONECUT3, MORC4, GALNT13, NR2F2, SYNGR3, ZFYVE28, KRT17, PAGE5, CHAT, CAMK2N1, TJP3, TRIM45, RNASE4, IL6ST, NRGN, APLN, PRRT2, TSKU, LRRC66, PLEKHB1, NPM2, EYA1, ZNF660, SLC22A23, RHBDF1, NKG7, BLK, ADAMTS3, NSUN7, CD14, GIMAP1, FCRLA, FSCN1, CFAP251, OR2T33, GP5, CD52, LILRA5, SORCS1, TEAD3, NCR1, ALOX12, FOXO1, XCL1, PCDHGC5, UGT1A8, STMN1, CYP4B1, JAKMIP1, GPR20, MS4A1, FCRL2, KCNK5, MRC1, CDS1, PERP, HACD1, GCNT4, KIF26A, GIMAP8, DEPDC7, ZSCAN31, RHBDL3, SLFN14, VWA1, FAM151A, SLC27A6, RBM11, BEX2, DOCK6, MCM10, SRGAP1, MALRD1, EPB41L3, FAM227A, KIF21A, DTHD1, BATF3, ASTN1, MACROD1, CD40LG, EMILIN1, CCDC169-SOHLH2, MUC19, THRB, MTARC2, DRGX, HLA-DOB, DYRK3, PRTN3, GCOM1, CAMKV, ST6GALNAC3, TCL1A, CYP2C18, MARCHF2, PTGIS, HLA-DRB5, NPR1, KCNJ15, FRMD4A, MYBL1, PPP1R27, HOMER3, CXCL12, CD3G, FBXO32, JPH1, MPP4, CCNI2, SAMD4A, KIR3DL1, CAMK1, CENPF, COL4A4, ZNF354C, C1orf87, DRP2, CALD1, ZBTB12, GPR155, XCL2, FZD5, HEATR9, CYP1B1, AKR1C4, EME1, STX1A, PF4, GDF1, TDRD15, SLC45A3, SP140, ABLIM1, SLC6A19, SPNS3, ABLIM3, CLEC11A, APCDD1, CLDN5, CSRP2, MDFI, NMNAT3, TCEAL4, CASKIN2, PPFIBP1, BCAS1, ATP6V0D2, TNS4, HAPLN3, SAG, TMTC1, PCYT1B, TRABD2A, ANKRD18B, CCL1, TTLL6, ADAM12, CRPPA, ZNF385B, DTX3, PCDHGB2, STK32B, PLEKHG7, ANKRD13B, FOXD4, ATP9A, OR2T35, ADCY1, BOK, CXCL14, SMPDL3B, ZNF80, CMKLR1, TNNC2, PHYHIP, PATJ, PID1, SPTLC3, RAB13, CDT1, CRLF2, TUBA4A, TSLP, SLAMF1, LCK, KNDC1, CFAP263, NR5A2, RASGRP3, ZNF683, RSPO1, GPR176, ZNF454, ANXA8L1, CCDC184, CD7, THEMIS, REP15, CFAP43, OR13D1, GLT1D1, TRIM9, SLC25A29, ERLN, CABP5, BHLHE23, GRHL2, LARGE1, ADAM23, ASXL3, CHRNB4, NUDT10, GINS1, DGKI, VANGL2, TIGIT, PDGFRA, TNFRSF25, SLC35D3, REELD1, CHSY3, RTL3, PLEKHG1, CCDC87, SHISAL2A, KLRC4, TDRP, MICALL2, EGLN3, ARHGAP6, KEL, RGPD2, SMIM10, SOX4, CDCA7, NOTUM, SELE, A4GALT, ABTB2, OR6C2, NXPH4, ALDH2, RASGRF2, ADAMTS14, OR13C9, SEMA3F, CACNA2D2, CR2, GPRIN3, KIF2C, DKK1, PTCH1, GP1BA, CD248, AASS, ANK3, SERPINA1, ESAM, SEPTIN4, SMCO2, SPTSSB, CCL25, SH2D3A, ANKRD63, DEFB1, TMEM184A, TKTL1, KCNG1, XKR3, CNTN4, RAB11FIP5, UBASH3A, ATP13A5, VSTM2L, OLFM1, AJAP1, RBPMS, MUC1, IL18RAP, TFR2, PLEKHA6, ZBTB8A, CD1E, CRYM, ENPP5, MINDY4, OR2T8, KIAA1671, LTA, EMP1, KIF6, TERT, RNF17, MAOB, GOLGA8K, LYPD6, RAPGEF3, EPCAM, LHX6, NPAS2, RAB44, ABLIM2, FABP4, BCAT1, MRGPRF, ZNF219, TRIM46, ARHGEF37, PPBP, GLB1L3, OVOL1, PRR5-ARHGAP8, VIL1, SMO, ZNF595, PRKG1, SLC17A9, FBXO2, UPK3B, MESP1, C1orf226, FAM186A, ALDH1A1, HSPA12A, MCOLN2, ASAP2, CDHR4, ADAMTS2, CCN3, PXDC1, CLCN4, EGFL8, NT5DC4, B4GALNT4, RASSF8, SGTB, PROS1, B3GALNT1, PRSS23, WLS, RNF220, C1orf115, PCLAF, HEG1, RGS6, JPT2, SPINK4, ZNF221, BASP1, ELAPOR1, LIFR, DPP4, MYEOV, SULT1C4, ALDH5A1, SLC22A1, SPATA9, GRHL1, FLT3LG, SFRP4, AKAP6, TXLNB, SIT1, CLIC3, ERICH5, C1QL1, RGS17, GRIK4, RTKN2, ADGRL2, SLC22A24, DENND2C, SLC52A3, PTPN14, ITPKA, SKAP1, KHDRBS3, APOE, KCNK17, ATP8B4, OTUD7A, XCR1, DMTN, CFAP47, RAVER2, B3GALT1, HLA-DMB, PPL, SV2B, KIF5C, KRT73, COL6A5, COL23A1, SPINK2, NANOS1, MME, B3GNT7, OR52N4, VMO1, MAP7, FAT1, LRP11, EVL, MSLN, RIMS1, TRIM55, SH3BGRL2, ELOVL4, NLRP7, MSC, MCUB, NAP1L3, RTN1, GRAP2, CSN1S1, AZU1, HOXC4, UMODL1, GNG4, OR2G2, FGF2, CLC, L3MBTL4, TPSD1, SCRN1, REG4, GYG2, RUMY3, ADGRA2, TGFBI, CMTM8, ARMH4, EFNA5, CDH2, IL33R, TYMS, PCDH1, DPEP1, ABCC9, MMP13, ADAMTS10, NHS, SCEL, CNTNAP2, DCSTAMP, PLAU, CLEC7A, PGRMC1, MANEAL, DPF1, SHC4, CNKSR3, LGALSL, EPB41L4A, SLC2A6, TCEA3, SULT1E1, OR2A7, KIF2A, DRICH1, NCS1, TFPI, PBK, NME1, GZMH, ZC2HC1A, DOCK9, SEMA6D, SYT1, GOLGA8R, DSG3, CD276, PRDM16, CYP7B1, HPD, SLC6A20, HBM, GPRC5D, ZNF334, FUT4, CD27, POU2AF1, CSPG4, MYLK, RIC3, PRELID2, PLEKHF1, KCNE5, TLN2, SCN3A, PCDHB14, NPR3, SMPDL3A, KRT2, SEC16B, MYCBPAP, AK5, CARMIL3, SLC1A3, CXCR3, VWC2L, DNM3, DLL4, PRSS35, GPAT2, ASIC2, CA3, CEMIP2, KANK2, TRIM40, FGF9, WNK3, ELANE, CCNA1, WDR31, SULT1C2, KRTAP5-10, LMTK3, LYPD6B, KCTD3, LRRN2, CCNJL, RIBC2, CDKN2C, SYT2, TCF7, MMP15, NKX2-3, LIMS4, SPICE1, LYPD2, MPV17L, CYP27A1, EHF, GAL3ST2, H2AC21, CPXM1, FRMPD3, SHISA7, SCT, CRISP2, KRT8, TRIM61, SETBP1, APOC1, IL32, MCC, IL6, KIR2DL4, CERS3, SELENOP, G0S2, WDR93, PECR, CABLES1, C9orf43, STEAP4, KIF26B, GPR25, CCR4, KRT18, RBP2, MORC1, COL10A1, IFNA5, C1orf141, SCARA3, ATP8B3, NME5, TP63, AQP1, MOXD1, ALDH7A1, KCNH2, SIGLEC14, CNR1, TGM5, TP73, MCOLN3, PCDH15, CABP4, NR2F6, PARS2, LRP4, TYRO3, DNAAF4, C1orf198, ZNF704, APOL4, ZNF483, HHIP, AIF1L, KALRN, BCAM, SOX5, GPBAR1, PPP1R14C, ENO2, AMIGO1, EEIG1, FKBP7, TMEM204, PDE3A, TM4SF19, HS3ST2, PKIA, S1PR1, NEXMIF, TRIP13, SLAMF7, SPATA31H1, HOXA13, SLA2, TMPRSS11E, NEK10, SPRY4, PCNX2, HABP4, EPHX4, SMIM2, CMTM5, AFDN, SLC26A11, HPCAL4, ARMC9, SMIM5, TEKT1, TMEM221, HMOX1, SLC6A11, GRAMD2A, HOXA7, IL2RB, PACSIN3, ETV5, CDC50B, LCT, TBC1D4, TMEM196, CD28, KIR2DL1, ZFP37, PPM1E, DEPTOR, ISL2, AREG, COL19A1, MLXIPL, DOC2A, BANK1, HLA-F, MTSS1, ST6GAL2, IL12RB2, KIF4A, AADAC, ACE, ERICH3, LY9, TTC16, PPP4R4, SLAMF6, KRT5, LRRTM4, SPSB1, VWDE, IKZF3, TBC1D12, SPP1, EDAR, ACVR1C, MYCT1, EREG, SLCO2B1, TAFA1, CD2, SALL2, C3orf52, TRAPPC3L, GP6, RADX, NHSL3, FASLG, PRKCH, KCNK13, ARHGAP11A, SLC18B1, TMPRSS3, PCDHGA8, GPR150, BEX3, DIXDC1, ROBO2, P2RY12, MYZAP, PON3, MUC16, TSPO2, SEPTIN5, IGLON5, MND1, FMO3, MARCHF9, ZNF860, HOXA11, FAM20A, GNLY, RASA3, SORCS3, F13A1, MYL6B, PLS3, KRT72, TMEM45B, CA6, ITGB3, FAM124A, TBX1, CLIC5, GOLGA8T, ORC1, GPRASP2, PDZD4, MTCL1, LMO3, C7, MMP23B, ADGRG1, CD8A, IL23A, KLHL34, CPAP, FGF12, ZDBF2, KIF17, GCM1, HRK, VN1R1, GALNTL6, UGT8, KLRC3, CLPSL2, TMEM40, NTNG1, LRRC4C, PLD1, MNMIP1, OR13C3, HLF, NEK5, ZBED3, CD5L, CERS1, GPM6B, CHD5, ERMN, KCNK2, ITK, NOTCH3, ASCL5, RAD54L, HSPG2, CCL24, NEURL1, CARD14, C12orf42, CPA3, CD163, ESM1, PAX5, IFNG, IFT56, GPR85, SLC27A2, FMN1, TSHZ2, HOXC5, PLN, TMPRSS11D, RPH3A, PODN, MAL, OSBPL10, TPBG, CD48, SLC38A11, ZBP1, SGSH, MAML2, AKAP14, RRAS2, UBE2C, N4BP3, RAB30, BTN3A3, SCUBE1, C4orf50, AEBP1, PCDHA1, GOLGA7B, SYNM, WASF1, GINS2, SLC6A4, CHRFAM7A, LINGO2, FAAH2, AKAP5, SCML4, RCAN2, NUDT11, SPAG6, MPPED2, OLFM2, DIAPH3, PDE1C, EPGN, SLC30A4, JADE3, UNC13B, TMEM37, PHLDB2, LINGO4, ADRA2A, CCDC141, POU4F1, TMEM63C, NETO1, FGFBP1, MMD, FSD1, VEGFC, NR1I2, FAM110A, PIH1D2, IL17RD, ARHGAP31, OLFML2A, ANG, HEYL, DPY19L2, RXFP1, EFR3B, FCRL3, COL6A6, PM20D1, ADAMTSL5, MRAS, FAM169A, SLC7A2, MLLT3, FBXL16, TGFB2, MYO3B, ACVR2A, EPHX2, CPB1, PROM1, PARP15, TNS2, FERMT1, LY6G6F-LY6G6D, GRB10, PPP1R17, ST8SIA1, RCOR2, ONECUT2, PABPC4L, BEND2, NTN1, SPRY2, VWCE, IL15, NOPCHAP1, LRRC7, ZNRF1, MACC1, CCR3, COL13A1, SLCO1A2, LURAP1L, SLC4A4, ANKH, PI16, ADGRB2, EVA1A, TMC1, WDR49, FLRT3, KCNA3, TNFSF12-TNFSF13, GNAZ, GRM7, ZNF114, MEGF10, MYL9, HGF, SLC17A3, NT5DC3, GBP5, ST8SIA6, UNC80, PLAAT1, DPYSL3, COL24A1, NAA11, MEX3B, C3orf80, TC2N, LDLRAP1, COL4A5, NDFIP2, ERC2, LIPH, PAQR5, DUSP16, ARMC3, CCDC89, VIP, FGL2, C1orf21, VAMP5, PLAAT4, ANKRD7, REN, LBH, IFNE, LRRC17, TRPC6, GLYAT, ERBB2, S100A1, SEPTIN1, EPHA4, MAF, SASH1, CP, DPP10, CYP24A1, TSPAN18, IGLL1, MAP2K6, MAGEE1, SNTB2, FCRL6, SLC7A3, FAM86B2, ATP7B, SIRPG, SUCNR1, MMP14, MFAP3L, FAM131C, STAR, L1TD1, HID1, P2RY10, SLC24A2, ENPP1, SLC46A2, CD5, DLG3, ITGB4, INHA, PAWR, FGFBP2, GNAO1, TREH, HTRA1, CDH24, CDC14B, GALR1, PITPNC1, HEY1, NUGGC, KLHL33, SLC7A11, PTPRH, IL10RA, AXIN2, SIGLEC12, LRTM2, CACNB4, SYDE2, CD1C, MAP1B, SHANK3, PRICKLE1, CLEC6A, ADRB1, CACNA1I, IFITM1, NEIL1, EGF, KRT74, SCIMP, DNMT3B, SGCD, TMEM169, DNAJC12, CPED1, ZFR2, VSTM5, SEMA3C, TEKT2, POC1B-GALNT4, SCML2, GIMAP5, SLC16A9, OR2T2, RAB27B, BIK, SLFN5, DSCC1, EXO1, NRCAM, ZNF831, AKR1C2, MISP, MTHFD1L, TRIM7, AP1M2, MMP7, CRABP1, WNT1, GHR, GOLGA8Q, EVA1C, KIF7, FABP5, ETV4, MYO6, DRC11, OR2A1, WSCD2, RGS9, LCTL, PIR, ACKR1, ZNRF3, KCNJ9, AGT, MPPED1, TMPRSS11F, ZBED8, ITGB5, CFD, CD226, MDGA2, VPREB3, FBLN7, ABCB11, CAMK4, BMP5, FMNL2, TRPM6, COL4A6, OCA2, CLEC14A, C10orf90, ABCB1, MINPP1, PEG3, ADRA1D, CEP85L, GPC6, PTGER1, ZNF768, MYH15, NPAS1
Column: Table2.XLSX-Sheet1-Supplementary_Table_2_Differentially_expressed_mRNAs_between_AML_and_normal_samples
Caption: Click here for additional data file

Paper: PMC8585857 (part 1 of 2)
